Paper: PMC10761149
Gene lists read by software from the paper's tables and supplementary files (Rummagene). Names were converted to human gene symbols, whatever the organism studied; row order is not kept.

Column: KCBT_25_2287122.nxml--Gene_ID
Caption: DEGs (Figure 4a), with the detailed information of 50 top accordant DEGs shown in **Table 1**  Top 50 accordant DEGsP valueNOTCH1RHEBL1ZDHHC1SF3A3WNT10BTCEB1GLT8D2TRMT10BCDH13CD151ARL2CRKLRP13-895J2.2AC024560.3AHSA1GNG12C10orf25HPDLALG10C22orf46DERAABOAP2A2RHBDL1RAD18CPEB1FGFR2SNHG5EEF1E1SDHCHERC4TRIB1ZBED4DLGAP1S100A2SLC24A1GGT7RP5-1142A6.10IL34CADRBPJWNT4CTBP2RP11-554L12.1SRP19ZBED5-AS1CREB3RP11-278C7.5SRSF9AKNA
Genes (41): ELOC, AHSA1, IL34, ZDHHC1, AKNA, ALG10, CTBP2, FGFR2, S100A2, SF3A3, CD151, TRIB1, RBPJ, GNG12, ARL2, GGT7, CREB3, ZBED4, RHBDL1, WNT4, WNT10B, CPEB1, CDH13, RAD18, CRKL, AP2A2, SRSF9, GLT8D2, NOTCH1, SRP19, HPDL, DLGAP1, EEF1E1, CAD, SLC24A1, RHEBL1, ABO, HERC4, TRMT10B, DERA, SDHC

Column: KCBT_25_2287122.nxml--Symbols
Genes (42): NOTCH1, CREB3, AP2A2, OCA2, CAD, CPEB1, HPDL, CRKL, ARL2, SF3A3, HERC4, DERA, ALG10, RAD18, AKNA, EEF1E1, RHEBL1, SRSF9, ELOC, ZBED4, TRIB1, SRP19, GNG12, WNT4, AHSA1, RHBDL1, WNT10B, SLC24A1, GLT8D2, CDH13, FGFR2, DLGAP1, S100A2, CD151, IL34, TRMT10B, ZDHHC1, RBPJ, CTBP2, GGT7, ABO, SDHC
